Paper: PMC3713088
Gene lists read by software from the paper's tables and supplementary files (Rummagene). Names were converted to human gene symbols, whatever the organism studied; row order is not kept.

Column: v1.xml-Table_1-Gene
Genes (13): MMP13, ADAMTS4, RUNX2, SOX9, TNF, IL1B, ACAN, GAPDH, MMP3, ADAMTS5, COL2A1, CASP3, VEGFA
